Gene lists read by software from the paper's tables and supplementary files (Rummagene). Names were converted to human gene symbols, whatever the organism studied; row order is not kept.

Genes (1357): A1BG, A2M, A2ML1, AARS1, ABI3BP, ACAN, ACAT2, ACE, ACLY, ACO1, ACO2, ACP1, ACTA2, ACTBL2, ACTN1, ACTN4, ACTR1A, ACTR2, ACTR3, ACY1, ADA2, ADAM12, ADAMDEC1, ADAMTS13, ADAMTS2, ADAMTSL2, ADAMTSL4, ADD1, ADD2, ADGRF5, ADGRG2, ADGRG6, ADGRL4, ADH1B, ADH5, ADIPOQ, ADK, ADSL, AFM, AFP, AGA, AGO2, AGRN, AGT, AHCY, AHNAK, AHSG, AHSP, AK1, AKR1A1, AKR1B1, AKR7A2, ALAD, ALB, ALCAM, ALDH16A1, ALDH1A1, ALDH9A1, ALDOA, ALDOB, ALDOC, ALPI, ALPL, ALPP, AMBP, AMH, ANG, ANGPTL2, ANGPTL3, ANK1, ANP32A, ANP32B, ANPEP, ANTXR1, ANXA1, ANXA2, ANXA4, ANXA5, ANXA6, AOC1, AOC3, AP2A1, AP2M1, APCS, APEH, APLP1, APMAP, APOA1, APOA2, APOA4, APOB, APOC1, APOC2, APOC3, APOC4, APOD, APOE, APOF, APOH, APOL1, APOM, APP, APRT, ARF4, ARF6, ARG1, ARHGAP1, ARHGDIA, ARHGDIB, ARPC1B, ARPC2, ARPC3, ARPC5, ASAH1, ASGR2, ASL, ASPN, ASPRV1, ATG3, ATIC, ATOX1, ATP1A1, ATP5F1B, ATP6V1A, ATP6V1B2, ATP6V1G1, ATRN, AXL, AZGP1, AZU1, B2M, B3GNT7, B4GALT1, B4GAT1, BANF1, BASP1, BCAM, BCAP31, BCHE, BKGD, BLMH, BLVRA, BLVRB, BMP1, BOC, BOLA2, BPGM, BSG, BST1, BTD, C1QA, C1QB, C1QC, C1QTNF3, C1R, C1RL, C1S, C1orf56, C2, C3, C3orf85, C4A, C4B, C4BPA, C4BPB, C5, C6, C7, C8A, C8B, C8G, C9, CA1, CA2, CA3, CABP7, CACNA2D1, CADM1, CALCA, CALD1, CALML3, CALML5, CALR, CALU, CAMP, CAND1, CAP1, CAPG, CAPN1, CAPNS1, CAPS, CAPZA1, CAPZB, CARHSP1, CASP14, CAST, CAT, CAVIN2, CBR1, CCL14, CCL15, CCL5, CCN2, CCN3, CCS, CCT2, CCT3, CCT4, CCT5, CCT6A, CCT7, CCT8, CD109, CD14, CD163, CD177, CD248, CD2AP, CD36, CD44, CD55, CD59, CD5L, CD84, CD9, CD93, CDC37, CDC42, CDH1, CDH11, CDH13, CDH15, CDH17, CDH2, CDH5, CDH6, CDHR2, CDON, CETP, CFB, CFD, CFH, CFHR1, CFHR2, CFHR3, CFHR4, CFHR5, CFI, CFL1, CFP, CGREF1, CHAD, CHGA, CHGB, CHI3L1, CHIT1, CHL1, CHMP4B, CILP2, CKB, CKM, CKMT1A, CLCA1, CLEC11A, CLEC3B, CLIC1, CLIC3, CLIC4, CLPS, CLSTN1, CLTA, CLTC, CLU, CMPK1, CNBP, CNDP1, CNDP2, CNMD, CNN2, CNPY2, CNTFR, CNTN1, CNTN3, CNTN4, COL10A1, COL11A1, COL11A2, COL12A1, COL15A1, COL18A1, COL1A1, COL1A2, COL2A1, COL3A1, COL4A2, COL5A1, COL5A2, COL6A1, COL6A2, COL6A3, COL9A1, COLEC10, COLEC11, COLEC12, COMP, COPA, COPB2, COPS4, COPS8, CORO1A, CORO1C, COTL1, COX6B1, CP, CPB2, CPM, CPN1, CPN2, CPPED1, CPQ, CR2, CRHBP, CRIP2, CRISP3, CRLF3, CRP, CRTAC1, CRYAB, CRYZ, CSE1L, CSF1, CSF1R, CSN1S1, CSNK2A3, CSPG4, CSRP1, CST1, CST3, CST6, CSTA, CSTB, CTBS, CTSA, CTSB, CTSC, CTSD, CTSG, CTSH, CTSL, CTSS, CTSZ, CTTN, CUTA, CYB5R1, CYCS, CYRIA, CYTL1, DAB2, DAG1, DARS1, DBH, DBNL, DCD, DCHS1, DCN, DCUN1D1, DDAH2, DDB1, DDI2, DDR1, DDT, DDX39B, DEFA1, DEFA3, DEFA6, DES, DKK3, DLD, DLK1, DMBT1, DMKN, DMRT2, DMTN, DPEP2, DPP3, DPP4, DPT, DPYSL2, DSC1, DSC2, DSC3, DSG2, DSTN, DYNC1H1, DYNLL2, ECI1, ECM1, ECM2, EEF1B2, EEF1D, EEF1G, EEF2, EFEMP1, EFEMP2, EFNA1, EGFR, EHD1, EIF1AY, EIF2S1, EIF2S2, EIF2S3, EIF3J, EIF4A1, EIF4A2, EIF5, EIF5A, ELANE, EMILIN3, EML2, ENDOD1, ENDOU, ENG, ENO1, ENPP2, ENTPD1, EPB41, EPB42, EPHA4, EPHB4, EPRS1, EPX, ERAP1, ERP29, ERP44, ESAM, ESD, EXT2, EXTL2, EZR, F10, F11, F11R, F12, F13A1, F13B, F2, F5, F7, F9, FABP1, FABP2, FABP3, FABP4, FABP5, FABP6, FABP7, FAH, FAM3C, FAP, FASN, FAT1, FBLN1, FBLN2, FBLN5, FBN1, FBN2, FBP1, FCGBP, FCGR2A, FCGR3A, FCN2, FCN3, FDPS, FERMT3, FETUB, FGA, FGB, FGFBP2, FGFR1, FGG, FGL1, FGL2, FH, FHL1, FKBP1A, FKBP2, FKBP3, FKBP4, FLG, FLG2, FLNA, FLNB, FLNC, FLT1, FLT4, FMOD, FN1, FOLR3, FSCN1, FSTL1, FSTL3, FUCA1, FUCA2, G6PD, GAA, GABARAPL2, GAL3ST1, GALM, GALNT2, GANAB, GAPDH, GAPVD1, GARS1, GC, GCLC, GCLM, GDA, GDI1, GDI2, GET3, GFPT1, GFUS, GGCT, GGH, GKN1, GLIPR2, GLO1, GLOD4, GLRX, GLRX3, GM2A, GMFG, GMPPB, GMPR, GNAI2, GNAS, GNG12, GNPDA1, GNPTG, GOLM1, GOT1, GOT2, GP1BA, GP1BB, GP5, GP6, GP9, GPD1, GPI, GPLD1, GPNMB, GPT, GPX1, GPX3, GPX4, GRN, GSN, GSPT1, GSR, GSS, GSTM3, GSTO1, GSTP1, H1-3, H1-5, H3-3A, H4C1, H6PD, HABP2, HAGH, HAMP, HAPLN1, HARS1, HBA1, HBB, HBD, HBE1, HBG1, HBG2, HBM, HBQ1, HBZ, HDGF, HDHD2, HEBP1, HEBP2, HEG1, HEXB, HFE, HGFAC, HINT1, HLA-A, HLA-C, HMBS, HMCN2, HMGB1, HMGB3, HNRNPA1, HNRNPA2B1, HNRNPD, HNRNPF, HNRNPH1, HNRNPK, HNRNPL, HOPX, HP, HPGD, HPR, HPRT1, HPSE, HPX, HRG, HRNR, HSD17B1, HSD3B1, HSP90AA1, HSP90AB1, HSP90B1, HSPA2, HSPA4, HSPA5, HSPA8, HSPB1, HSPE1, HSPG2, HTN1, HTN3, HTRA4, HYAL1, HYI, HYOU1, ICAM1, ICAM2, ICAM3, ICOSLG, IDE, IDH1, IFI30, IGDCC4, IGF1, IGF2, IGF2R, IGFALS, IGFBP1, IGFBP2, IGFBP3, IGFBP4, IGFBP5, IGFBP6, IGFBP7, IGL, IGLL1, IGLL5, IGSF1, IHH, IL1R2, IL1RAP, IL1RN, IL33R, IL6ST, ILK, INHBC, INHBE, IPO5, IPO7, IQGAP1, IQGAP2, ISLR, ISM2, ISYNA1, ITGA2, ITGA2B, ITGA5, ITGA6, ITGB1, ITGB3, ITIH1, ITIH2, ITIH3, ITIH4, ITLN1, IVL, JAG1, JCHAIN, KCTD12, KIF5B, KIT, KLK7, KLKB1, KNG1, KPNB1, KPRP, KRT1, KRT10, KRT13, KRT14, KRT2, KRT3, KRT4, KRT5, KRT6A, KRT8, KRT9, KRTDAP, KYNU, LALBA, LAMA2, LAMB1, LAMB2, LAMC1, LAMP1, LAMP2, LANCL1, LAP3, LASP1, LBP, LCAT, LCN1, LCN2, LCP1, LDHA, LDHB, LDLR, LEAP2, LEPR, LGALS1, LGALS3, LGALS3BP, LGALS7, LGALSL, LILRA3, LIMS1, LMAN1, LMAN2, LMNA, LNPEP, LOC102724971, LORICRIN, LOX, LPA, LPL, LRG1, LRP1, LSAMP, LSR, LTA4H, LTBP1, LTBP2, LTBP4, LTF, LUM, LXN, LYPD3, LYPLA1, LYVE1, LYZ, MADCAM1, MAN1A1, MAN2A1, MANBA, MAP2K3, MAPRE1, MAPRE2, MARCKS, MARCO, MASP1, MASP2, MATN2, MATN3, MBL2, MCAM, MDH1, MEGF10, MEGF8, MEGF9, MEP1A, MEPE, MET, METRNL, MFAP5, MGP, MINPP1, MMP14, MMP2, MMP8, MMP9, MMRN1, MMRN2, MNDA, MPIG6B, MPO, MPP1, MPST, MRC1, MRC2, MSLN, MSN, MST1, MTAP, MTHFD1, MTPN, MUC5B, MYH10, MYH9, MYL1, MYL11, MYL4, MYL6, MYL9, MYLK, NACA, NAGK, NAGLU, NAMPT, NANS, NAP1L1, NAP1L4, NAPA, NAPRT, NBL1, NCAM1, NCAM2, NDRG1, NECTIN1, NECTIN2, NECTIN4, NEDD8, NELL2, NEO1, NHERF1, NIBAN2, NID1, NID2, NIF3L1, NME1, NME2, NNMT, NOTCH1, NOTCH2, NOTCH3, NOTUM, NPC2, NPEPPS, NPPA, NRCAM, NRP1, NRP2, NSFL1C, NT5E, NUCB1, NUCLEOLIN, NUDT5, NUTF2, OAF, OGN, OIT3, OLA1, OLFM1, OLFM2, OLFM4, OMD, ORM1, ORM2, OSBP, OSCAR, OSMR, OTC, OTUB1, OXSR1, P4HB, PA2G4, PABPC1, PACSIN3, PAEP, PAFAH1B1, PAFAH1B2, PAFAH1B3, PAGE4, PAICS, PAK1, PAK2, PAM, PAPLN, PAPPA, PAPPA2, PARK7, PARVB, PCBD1, PCBP1, PCDH1, PCDH12, PCDH18, PCDHGC3, PCMT1, PCOLCE, PCSK1N, PCSK9, PCYOX1, PDCD6IP, PDGFRB, PDIA3, PDIA4, PDIA6, PDLIM1, PDLIM7, PDXK, PDXP, PEA15, PEAR1, PEBP1, PEBP4, PEPD, PF4, PF4V1, PFAS, PFKL, PFKM, PFKP, PFN1, PGAM1, PGC, PGD, PGK1, PGLS, PGLYRP1, PGLYRP2, PGM1, PGM2, PGP, PHGDH, PHPT1, PI16, PI3, PIGR, PITHD1, PKHD1L1, PKLR, PKM, PLA2G2A, PLA2G7, PLEK, PLG, PLIN3, PLS3, PLTP, PLXDC2, PLXNB1, PLXNB2, PM20D1, PMEL, PMM2, PNP, PODXL, POGLUT3, PON1, PON3, POSTN, PPA1, PPBP, PPIA, PPIB, PPIC, PPM1A, PPME1, PPP1CB, PPP1R7, PPP2CA, PPP2R1A, PRAP1, PRDX1, PRDX2, PRDX4, PRDX5, PRDX6, PREP, PRG2, PRG4, PRKCSH, PRL, PRMT5, PRND, PRNP, PROC, PROCR, PROS1, PROZ, PRPS1, PRSS1, PRSS2, PRSS3, PRTN3, PSAP, PSAT1, PSG1, PSG2, PSG3, PSG4, PSG9, PSMA1, PSMA2, PSMA3, PSMA4, PSMA5, PSMA6, PSMA7, PSMB1, PSMB2, PSMB3, PSMB4, PSMB5, PSMB6, PSMB7, PSMC1, PSMC2, PSMC3, PSMC4, PSMC5, PSMC6, PSMD1, PSMD11, PSMD14, PSMD2, PSMD3, PSMD4, PSMD5, PSMD6, PSMD9, PSME1, PSME2, PSMF1, PTGDS, PTGES3, PTK7, PTMA, PTMS, PTPA, PTPRF, PTPRG, PTPRJ, PTPRK, PTPRM, PTPRS, PTPRZ1, PTX3, PUDP, PURB, PVR, PXDN, PYGL, PZP, QARS1, QDPR, QPRT, QSOX1, RAB11B, RAB14, RAB1A, RAB1B, RAB27B, RAB2A, RAB5C, RAB7A, RAC1, RAC2, RACK1, RAD23B, RAN, RANBP1, RANGAP1, RAP1A, RAP1B, RARRES2, RASA1, RBP2, RBP4, RCN1, RCN3, RECK, REEP5, REG1A, REG1B, REG3A, RELN, REN, RETN, RGS10, RIDA, RNASE1, RNASE2, RNASE4, RNASE7, RNF123, RNH1, RNPEP, ROBO1, ROBO4, ROR1, RPIA, RPL10A, RPL11, RPL12, RPL13A, RPL15, RPL18, RPL18A, RPL23, RPL24, RPL30, RPL31, RPL35A, RPL36, RPL4, RPL5, RPL7, RPL7A, RPLP2, RPS11, RPS12, RPS14, RPS16, RPS18, RPS2, RPS20, RPS25, RPS27A, RPS28, RPS3, RPS3A, RPS4X, RPS5, RPS6, RPS7, RPS8, RPS9, RPSA, RRBP1, RSU1, RUVBL1, RUVBL2, S100A11, S100A4, S100A6, S100A7, S100A8, S100A9, S100P, SAA1, SAA2, SAA4, SAR1A, SARS1, SBSN, SCGB3A1, SCGB3A2, SELE, SELENBP1, SELENOP, SELL, SELP, SEMA4B, SEMA7A, SEPTIN7, SERPINA1, SERPINA10, SERPINA11, SERPINA3, SERPINA4, SERPINA5, SERPINA6, SERPINA7, SERPINB1, SERPINB12, SERPINB2, SERPINB3, SERPINB5, SERPINB6, SERPINB9, SERPINC1, SERPIND1, SERPINE1, SERPINE2, SERPINF1, SERPINF2, SERPING1, SEZ6L2, SFN, SFTPB, SFTPD, SGTA, SH3BGRL, SH3BGRL2, SH3BGRL3, SHBG, SI, SIGLEC14, SKP1, SLC2A1, SLC38A10, SLC3A2, SLC4A1, SLPI, SMPDL3A, SMS, SNCA, SND1, SNED1, SNX2, SOD1, SOD2, SOD3, SORD, SPARC, SPARCL1, SPINK1, SPINK5, SPINT1, SPON1, SPP1, SPP2, SPRR1B, SPRR2A, SPRR2G, SPRR3, SPTA1, SPTB, SRC, SRGN, SRI, SSC4D, SSC5D, SST, ST13, ST3GAL6, ST6GAL1, STARD10, STAT5B, STIP1, STMN1, STOM, STX7, SUMF2, SUSD5, SVEP1, TAC3, TAGLN, TAGLN2, TALDO1, TANGO2, TARS1, TBCA, TCP1, TES, TF, TFF1, TFF2, TFF3, TFPI, TFPI2, TFRC, TG, TGFB1, TGFBI, TGFBR3, TGM2, TGM3, TGOLN2, THBS1, THBS2, THBS3, THBS4, THOP1, THY1, TIE1, TIMP1, TIMP2, TIMP3, TKT, TLN1, TMSB4X, TNC, TNFRSF12A, TNXB, TPD52, TPI1, TPM3, TPM4, TPP2, TPPP3, TPT1, TREML1, TSN, TTLL12, TTR, TUBA1C, TUBA4A, TUBB, TUBB1, TUBB4B, TWSG1, TXN, TXNDC17, TXNDC5, TXNL1, TXNRD1, TYMP, UBA1, UBAC1, UBE2H, UBE2K, UBE2L3, UBE2N, UBE2O, UBE2V1, UBE2V2, UBQLN1, UCHL3, UFC1, UGP2, UPP1, UROD, UROS, USP14, USP15, USP5, VASN, VASP, VAT1, VBP1, VCAM1, VCAN, VCL, VCP, VIM, VNN1, VSIG4, VTN, VWF, WARS1, WDR1, WFDC2, WFIKKN2, XAGE2, XPNPEP1, XPO1, XPO7, XRCC5, XRCC6, YBX1, YOD1, YWHAB, YWHAE, YWHAG, YWHAH, YWHAQ, YWHAZ, ZGRF1, ZYX
Column: 41390_2024_3481_MOESM2_ESM.xlsx-A_Identified_proteins-Genes

Genes (654): A1BG, A2M, ABI3BP, ACAN, ACE, ACLY, ACP1, ACTN1, ACTR2, ADA2, ADAMDEC1, ADAMTS13, ADAMTSL4, ADGRF5, ADGRG2, ADGRG6, ADIPOQ, AFM, AFP, AGA, AGRN, AGT, AHCY, AHSG, AHSP, AK1, ALAD, ALB, ALCAM, ALDH1A1, ALDOA, ALDOB, ALPL, AMBP, ANG, ANGPTL3, ANK1, ANPEP, ANTXR1, AOC3, APCS, APEH, APMAP, APOA1, APOA2, APOA4, APOB, APOC1, APOC2, APOC3, APOC4, APOD, APOE, APOF, APOH, APOL1, APOM, APP, ARF4, ARHGDIA, ARHGDIB, ASGR2, ASPN, ATIC, ATRN, AXL, AZGP1, B2M, B4GALT1, B4GAT1, BASP1, BCHE, BLMH, BLVRB, BMP1, BPGM, BST1, BTD, C1QA, C1QB, C1QC, C1QTNF3, C1R, C1RL, C1S, C1orf56, C2, C3, C4A, C4B, C4BPA, C4BPB, C5, C6, C7, C8A, C8B, C8G, C9, CA1, CA2, CACNA2D1, CADM1, CALR, CALU, CAMP, CAP1, CAPN1, CAPZB, CASP14, CAT, CAVIN2, CCL14, CCN2, CCN3, CCT8, CD109, CD14, CD163, CD248, CD36, CD44, CD55, CD59, CD5L, CD84, CD93, CDH1, CDH11, CDH13, CDH17, CDH2, CDH5, CDH6, CETP, CFB, CFD, CFH, CFHR1, CFHR2, CFHR3, CFHR4, CFI, CFL1, CFP, CHAD, CHGA, CHI3L1, CHL1, CILP2, CKM, CLEC11A, CLEC3B, CLIC1, CLTC, CLU, CNTN1, CNTN3, CNTN4, COL11A1, COL11A2, COL12A1, COL15A1, COL18A1, COL1A1, COL1A2, COL2A1, COL3A1, COL4A2, COL5A1, COL5A2, COL6A1, COL6A2, COL6A3, COLEC10, COLEC11, COLEC12, COMP, CORO1A, COTL1, CP, CPB2, CPN1, CPN2, CPQ, CRISP3, CRP, CRTAC1, CSF1, CSF1R, CSPG4, CST3, CST6, CTBS, CTSA, CTSB, CTSD, CTSG, CTSH, CTSZ, DAG1, DCHS1, DDI2, DDT, DKK3, DLK1, DMBT1, DMRT2, DPEP2, DPP4, DPT, DSC1, DSC2, DSC3, DSG2, ECM1, EEF2, EFEMP1, EFEMP2, EIF4A1, EIF5A, ELANE, EMILIN3, ENG, ENO1, ENPP2, ERAP1, EXT2, EXTL2, F10, F11, F12, F13A1, F13B, F2, F5, F7, F9, FABP5, FAH, FAM3C, FAP, FAT1, FBLN1, FBLN5, FBN1, FBN2, FCGBP, FCGR2A, FCGR3A, FCN2, FCN3, FERMT3, FETUB, FGA, FGB, FGFBP2, FGFR1, FGG, FGL1, FGL2, FLNA, FLT4, FMOD, FN1, FSCN1, FSTL1, FUCA1, FUCA2, G6PD, GAL3ST1, GANAB, GAPDH, GC, GCLC, GDI2, GGCT, GGH, GKN1, GLIPR2, GLO1, GLOD4, GLRX, GM2A, GNPTG, GOLM1, GOT1, GP1BA, GP5, GPI, GPLD1, GPX1, GPX3, GRN, GSN, GSR, GSS, GSTO1, GSTP1, H3-3A, H4C1, H6PD, HABP2, HAGH, HAMP, HAPLN1, HBA1, HBB, HBD, HBE1, HBG1, HBG2, HBM, HBQ1, HBZ, HEG1, HGFAC, HMBS, HMCN2, HP, HPR, HPRT1, HPSE, HPX, HRG, HSP90AA1, HSP90AB1, HSP90B1, HSPA4, HSPA5, HSPA8, HSPB1, HSPG2, HYAL1, HYOU1, ICAM1, ICAM2, ICOSLG, IDH1, IGDCC4, IGF1, IGF2, IGF2R, IGFALS, IGFBP1, IGFBP2, IGFBP3, IGFBP4, IGFBP5, IGFBP6, IGFBP7, IGLL1, IGLL5, IGSF1, IL1RAP, IL6ST, ILK, ISLR, ITGA2, ITGA2B, ITGB1, ITGB3, ITIH1, ITIH2, ITIH3, ITIH4, ITLN1, JCHAIN, KIT, KLKB1, KNG1, KRT1, LAMA2, LAMB1, LAMC1, LAMP1, LAMP2, LBP, LCAT, LCN2, LCP1, LDHA, LDHB, LDLR, LGALS1, LGALS3BP, LILRA3, LIMS1, LMAN2, LOX, LPA, LRG1, LRP1, LSAMP, LSR, LTA4H, LTBP1, LTBP4, LTF, LUM, LYVE1, LYZ, MADCAM1, MAN1A1, MAN2A1, MARCKS, MASP1, MASP2, MBL2, MCAM, MDH1, MEGF10, MEGF8, MEP1A, MET, MGP, MINPP1, MMP14, MMP2, MMP9, MMRN1, MMRN2, MPO, MRC1, MRC2, MSLN, MSN, MST1, MYH9, MYL6, MYL9, NAGLU, NBL1, NCAM1, NCAM2, NECTIN1, NELL2, NEO1, NID1, NID2, NOTCH1, NOTCH2, NOTCH3, NPC2, NRCAM, NRP1, NRP2, OAF, OGN, OIT3, OLFM1, OLFM2, OMD, ORM1, ORM2, P4HB, PA2G4, PAM, PARK7, PCDH12, PCDH18, PCOLCE, PCSK9, PCYOX1, PDIA3, PDLIM1, PEAR1, PEBP1, PEBP4, PEPD, PF4, PF4V1, PFKL, PFN1, PGAM1, PGD, PGK1, PGLS, PGLYRP1, PGLYRP2, PI16, PIGR, PKM, PLA2G7, PLEK, PLG, PLTP, PLXDC2, PLXNB1, PMEL, PNP, PODXL, PON1, PON3, POSTN, PPBP, PPIA, PPIB, PPIC, PRDX1, PRDX2, PRDX6, PRG2, PRG4, PRKCSH, PRNP, PROC, PROCR, PROS1, PROZ, PRSS3, PRTN3, PSAP, PSMA1, PSMA3, PSMA6, PTGDS, PTK7, PTPRF, PTPRG, PTPRJ, PTPRK, PTPRM, PTPRS, PTPRZ1, PVR, PXDN, PZP, QSOX1, RAB11B, RAN, RANBP1, RAP1A, RAP1B, RARRES2, RBP4, RECK, RELN, RETN, RNASE1, RNASE4, RNH1, ROBO1, ROBO4, RPIA, RPS27A, RSU1, S100A4, S100A6, S100A8, S100A9, SAA1, SAA4, SBSN, SELE, SELENBP1, SELENOP, SELL, SELP, SEMA4B, SERPINA1, SERPINA10, SERPINA11, SERPINA3, SERPINA4, SERPINA5, SERPINA6, SERPINA7, SERPINB1, SERPINC1, SERPIND1, SERPINE1, SERPINF1, SERPINF2, SERPING1, SEZ6L2, SFTPB, SH3BGRL3, SHBG, SLC38A10, SLC3A2, SLC4A1, SNCA, SOD1, SOD3, SPARC, SPARCL1, SPINK1, SPINK5, SPON1, SPP1, SPP2, SRGN, SSC4D, SSC5D, ST13, ST3GAL6, STIP1, SUSD5, SVEP1, TAGLN2, TALDO1, TF, TFRC, TGFB1, TGFBI, TGFBR3, TGOLN2, THBS1, THBS2, THBS3, THBS4, THY1, TIE1, TIMP1, TIMP2, TIMP3, TKT, TLN1, TMSB4X, TNC, TNXB, TPI1, TPM3, TPM4, TREML1, TTR, TUBA1C, TUBA4A, TUBB, TUBB1, TUBB4B, TXN, TXNDC5, UBA1, UBE2N, UROD, VASN, VASP, VCAM1, VCAN, VCL, VCP, VIM, VSIG4, VTN, VWF, WDR1, WFIKKN2, YWHAE, YWHAH, YWHAZ, ZGRF1, ZYX
Column: 41390_2024_3481_MOESM2_ESM.xlsx-B_Quantified_proteins-Genes; 41390_2024_3481_MOESM2_ESM.xlsx-J_Developmental_difference_SGA-Genes

Genes (274): ACLY, ACP1, ACTN1, ACTR2, ADAMDEC1, ADGRG2, ADGRG6, AFP, AGA, AGRN, AHCY, AHSP, AK1, ALAD, ALDH1A1, ALPL, ANK1, ANTXR1, APEH, ARF4, ARHGDIA, ARHGDIB, ASPN, ATIC, AXL, BLMH, BLVRB, BMP1, BPGM, C1QTNF3, CA2, CADM1, CALR, CAP1, CAPN1, CAPZB, CASP14, CAVIN2, CCN2, CCN3, CCT8, CD36, CD84, CDH11, CDH17, CDH6, CFL1, CHAD, CHGA, CHI3L1, CILP2, CLEC11A, CLIC1, CLTC, CNTN3, CNTN4, COL11A1, COL11A2, COL12A1, COL15A1, COL1A1, COL1A2, COL2A1, COL3A1, COL4A2, COL5A1, COL5A2, COL6A2, COLEC12, CORO1A, COTL1, CSF1, CSPG4, CTSA, CTSZ, DCHS1, DDI2, DDT, DKK3, DLK1, DMBT1, DPEP2, DSC1, DSC2, DSC3, EEF2, EFEMP2, EIF4A1, EIF5A, EMILIN3, ENG, ENO1, ERAP1, EXT2, EXTL2, FABP5, FAH, FAM3C, FAT1, FBLN5, FBN2, FERMT3, FGL1, FLT4, FMOD, FSCN1, G6PD, GAL3ST1, GCLC, GDI2, GGCT, GKN1, GLO1, GLOD4, GLRX, GM2A, GOLM1, GOT1, GPI, GPX1, GSS, GSTP1, H3-3A, H4C1, HAGH, HAMP, HAPLN1, HBE1, HBG1, HBG2, HBM, HBQ1, HBZ, HEG1, HMBS, HMCN2, HPRT1, HSP90AA1, HSP90AB1, HSPA4, HSPA8, HSPB1, HYOU1, IDH1, IGDCC4, IGFBP1, IGSF1, ILK, ITGA2, ITGA2B, LAMA2, LAMC1, LDLR, LGALS1, LIMS1, LMAN2, LOX, LSAMP, LSR, LTBP4, MARCKS, MDH1, MEP1A, MET, MGP, MMP14, MMRN2, MRC2, MSLN, MYH9, MYL6, MYL9, NBL1, NELL2, NOTCH1, NRCAM, NRP2, OLFM2, OMD, PA2G4, PAM, PARK7, PCDH12, PCDH18, PDLIM1, PEBP1, PFKL, PGAM1, PGD, PGK1, PGLS, PLEK, PLXNB1, PMEL, PNP, PPIC, PRDX1, PRDX2, PRDX6, PRNP, PSMA1, PSMA3, PSMA6, PTK7, PTPRK, PTPRS, PTPRZ1, PXDN, RAB11B, RAN, RANBP1, RAP1A, RAP1B, RELN, RETN, RNH1, ROBO1, RPIA, RPS27A, RSU1, S100A4, S100A6, SBSN, SELE, SELENBP1, SERPINB1, SEZ6L2, SFTPB, SH3BGRL3, SLC38A10, SLC4A1, SNCA, SOD1, SPINK1, SPINK5, SPON1, SPP1, SSC4D, ST13, STIP1, SUSD5, SVEP1, TAGLN2, TGFBR3, TGOLN2, THBS2, THBS3, THY1, TIE1, TIMP3, TPI1, TPM3, TPM4, TUBA1C, TUBA4A, TUBB, TUBB1, TUBB4B, TXN, TXNDC5, UBA1, UBE2N, UROD, VASP, VCAN, VCP, VIM, VSIG4, WDR1, WFIKKN2, YWHAE, YWHAH, YWHAZ, ZYX
Column: 41390_2024_3481_MOESM2_ESM.xlsx-D_Neonate_specific-Genes

Genes (243): ACLY, ACP1, ACTA1, ACTN1, ADA2, ADGRG2, ADIPOQ, AFP, AGA, AGRN, AHCY, AHSP, AK1, ALAD, ALDOA, ANG, ANK1, APCS, APEH, APOA4, APOC4, APOF, APOL1, ARF1, ARF4, ARHGDIA, ARHGDIB, ATIC, BLVRB, BPGM, C4BPA, C4BPB, C6, C8A, C8B, C8G, C9, CA1, CALM1, CALR, CAP1, CAPN1, CAPZB, CASP14, CAT, CCT8, CD163, CD36, CD59, CD5L, CD93, CFB, CFHR3, CFL1, CHAD, CKM, CLEC3B, CLTC, CNTN1, COL11A1, COL5A1, COLEC12, COTL1, CP, CRP, CST6, CTSH, DDI2, DDT, DEFA1, DLK1, DMRT2, DPT, DSC1, EEF1A1, EEF2, EIF4A1, EIF5A, ELANE, EMILIN3, ENO1, EPX, ERAP1, EXT2, EZR, F11, F9, FBN1, FCGBP, FCGR2A, FCGR3A, FGA, FGB, FGG, FGL1, FLNA, FSCN1, G6PD, GAPDH, GCLC, GDI1, GDI2, GKN1, GLIPR2, GLO1, GLOD4, GLRX, GM2A, GOT1, GPI, GPLD1, GPX1, GSTO1, GSTP1, H2BC12, H3-3A, H4C1, HAGH, HBA1, HBB, HBE1, HBG1, HBG2, HBM, HBQ1, HBZ, HMBS, HP, HPR, HPRT1, HPX, HSP90AA1, HSP90AB1, HSPA1A, HSPA2, HSPA4, HSPA8, HSPB1, ICAM1, IGDCC4, IGFBP1, IGFBP2, IGLL1, IGLL5, IGSF1, ITGA2B, ITGB3, ITIH3, ITIH4, ITLN1, JCHAIN, LBP, LDHA, LDLR, LILRA3, LIMS1, LMAN2, LRG1, MADCAM1, MARCKS, MBL2, MDH1, MGP, MINPP1, MPO, MSN, MYH9, MYL12A, MYL6, MYL9, NBL1, NME1, ORM1, ORM2, PA2G4, PARK7, PEBP1, PGAM1, PGK1, PGLS, PIGR, PLA2G7, PMEL, PNP, PPIA, PRDX1, PRDX2, PRDX6, PRNP, PROS1, PRSS3, PRTN3, PSMA1, PSMA3, PSMA6, PTGDS, PTPRS, PXDN, RAB11B, RAN, RANBP1, RAP1B, RETN, RNH1, RPIA, RPS27A, RSU1, S100A4, S100A6, SAA1, SAA4, SBSN, SELE, SELENBP1, SERPINA3, SFN, SH3BGRL3, SLC38A10, SLC4A1, SNCA, SOD1, ST13, STIP1, TAGLN2, TFRC, THY1, TNC, TPI1, TPM1, TPM3, TUBA1C, TUBB, TUBB4B, TXN, UBA1, UBE2N, UBE2V1, UROD, VCP, VIM, YWHAE, YWHAH, YWHAZ
Column: 41390_2024_3481_MOESM2_ESM.xlsx-G_Enrichment_input-original_id; 41390_2024_3481_MOESM2_ESM.xlsx-G_Enrichment_input-Gene_Symbol

Genes (7): ASGR2, BMP1, FUCA2, HPX, LCN2, SAA4, WFIKKN2
Column: 41390_2024_3481_MOESM2_ESM.xlsx-I_Significant_SGA_at_birth-Genes

Paper: PMC12119372
